Paper: PMC9759211
Source: Rummagene, which extracts columns of genes from supplementary tables. Genes are given as human symbols even where the study used another organism, and not in the table's order.

Column: mmc1.docx-0-Samples
Caption: Supplementary Information
Genes (19): RPS13, RPS5, RPS29, RPS26, RPS19, RPS24, RPS20, FAU, RPS28, RPS27, RPS18, RPS21, RPS15, PSMD1, RPS23, RPS16, HTR1E, RPS17, RPS25
